Source: Rummagene, which extracts columns of genes from supplementary tables. Genes are given as human symbols even where the study used another organism, and not in the table's order.

Genes (5): CD86, GAPDH, IL10, IL6, MRC1
Column: 12951_2026_4784_MOESM1_ESM.docx-0-Target

Paper: PMC13700221
